Paper: PMC10150024
Source: Rummagene, which extracts columns of genes from supplementary tables. Genes are given as human symbols even where the study used another organism, and not in the table's order.

Column: fimmu-14-1138126.nxml--Genes
Caption: As **Table 2**  The expression of cuprotosis related genes in abdominal aortic aneurysm specimenNFE212NLRP3ATP7bATP7aLIPT1FDX1DLSTDBTMTF1GCSHDLDDLATPDHA1LIPT2SLC31A1PDHBLIASGLS
Genes (15): DBT, DLAT, DLD, DLST, FDX1, GCSH, GLS, LIAS, LIPT1, LIPT2, MTF1, NLRP3, PDHA1, PDHB, SLC31A1
